Paper: PMC9842760 (part 1 of 2)
Gene lists read by software from the paper's tables and supplementary files (Rummagene). Names were converted to human gene symbols, whatever the organism studied; row order is not kept.

Column: 41467_2022_35348_MOESM4_ESM.xlsx-Fig_4e-Unnamed_2
Genes (2029): AANAT, ABCA7, ABCC1, ABCC3, ABCC6, ABCD2, ABHD4, ABL2, ABLIM3, ABR, ABTB1, ABTB2, ACADL, ACADM, ACADSB, ACAP1, ACO1, ACOD1, ACP3, ACP6, ACSL1, ACSS1, ACSS3, ADA2, ADAM19, ADAM28, ADAM9, ADAMDEC1, ADAMTS1, ADAMTS14, ADAMTS15, ADAMTS2, ADAMTS7, ADAMTS8, ADAMTS9, ADAMTSL4, ADAP1, ADARB1, ADCY4, ADCY6, ADCY7, ADD3, ADGRA2, ADGRB1, ADGRB3, ADGRE1, ADGRE2, ADGRL3, ADM2, ADORA3, ADPRH, ADRB2, AGBL2, AGBL3, AGRN, AGTRAP, AHNAK, AHNAK2, AIF1, AIM2, AJAP1, AJUBA, AK4, AKAP10, AKAP13, AKAP19, AKR1C3, ALAS1, ALDH1L2, ALDH2, ALDH3A2, ALDH3B1, ALDH5A1, ALDOC, ALOX5, ALOX5AP, ALPK1, AMN1, AMOTL2, ANGPT1, ANKLE1, ANKRD18A, ANKRD22, ANKRD29, ANKRD45, ANKRD46, ANKRD55, ANKRD63, ANO5, ANTXR1, ANXA4, ANXA8L1, ANXA9, AOAH, AP1G2, AP1S2, AP5B1, APH1B, APLF, APOBEC3A, APOBEC3B, APOBEC3F, APOBR, APOL1, APOL2, APOL3, APOL6, AQP3, ARFGEF3, ARHGAP22, ARHGAP24, ARHGAP26, ARHGAP31, ARHGAP42, ARHGEF10L, ARHGEF26, ARHGEF3, ARID5A, ARK2C, ARL4C, ARL5B, ARMCX1, ARMH1, ARRDC4, ARSD, ART3, ASB8, ASCL2, ASIC1, ASNS, ASPHD2, ASPNAT, ATF1, ATF3, ATF5, ATG7, ATP1B1, ATP23, ATP2A3, ATP2B3, ATP5F1B, ATP5ME, ATP6V0C, ATP8A2, ATP8B1, ATP8B2, ATPAF2, AURKB, B3GALNT1, B4GALT6, B9D1, BAG2, BAIAP2L1, BARX1, BATF, BATF2, BCAR1, BCL11A, BCL2, BCL2A1, BCL2L14, BCL3, BCL6, BCL6B, BDH1, BDNF, BEND4, BEND7, BEST1, BEX1, BEX4, BIN1, BIRC3, BLNK, BLOC1S3, BLZF1, BMP6, BMP8A, BMP8B, BMPER, BMPR1A, BNIP3, BNIP3L, BOC, BORCS6, BRI3BP, BRIX1, BRMS1L, BRSK2, BTG2, BTN2A2, C11orf21, C12orf60, C16orf54, C17orf67, C1QA, C1QBP, C1QC, C1QL1, C1QL4, C1S, C1orf116, C1orf122, C1orf162, C1orf226, C2, C21orf91, C2CD5, C3, C3AR1, C5AR1, C5orf34, C5orf58, C6orf132, C8G, CA11, CA13, CA7, CACHD1, CACNA1A, CACNA1H, CACNA1I, CACNA2D1, CACNB1, CACNB3, CADPS2, CALB1, CALCOCO1, CALHM6, CAMK1D, CAMKK1, CAMKV, CAND2, CAP2, CAPN2, CAPN6, CAPNS2, CARD11, CARD16, CASK, CASP1, CASP10, CASP5, CASS4, CAV1, CAV2, CAVIN2, CBLN3, CBX6, CCDC125, CCDC169, CCDC170, CCDC181, CCDC66, CCDC71L, CCDC85C, CCDC9B, CCL13, CCL2, CCL22, CCL23, CCL28, CCL3, CCL3L1, CCL3L3, CCL4, CCL4L1, CCL4L2, CCL7, CCL8, CCM2L, CCN1, CCNG2, CCNJ, CCNJL, CCNL1, CCR1, CCR4, CCR7, CCT6B, CD109, CD163, CD209, CD274, CD276, CD34, CD36, CD4, CD40, CD44, CD48, CD52, CD53, CD7, CD70, CD80, CD82, CD83, CD93, CDC42EP1, CDC42EP3, CDCA7, CDH15, CDH2, CDH23, CDH24, CDKL1, CDKL5, CDKN1A, CDO1, CDYL2, CEBPB, CEBPE, CEMIP2, CENPQ, CENPV, CEP350, CEP70, CEP97, CERKL, CERS4, CERS6, CES1, CES4A, CETP, CFD, CFH, CFL2, CFLAR, CFP, CHAC1, CHIC1, CHPT1, CHRFAM7A, CHRNA2, CHRNA7, CHRNB2, CHST11, CHST13, CHST2, CHST3, CHSY1, CIITA, CILK1, CIMAP1B, CIROZ, CISH, CKAP4, CKB, CKM, CLCN5, CLDN10, CLDN12, CLDN23, CLDN7, CLEC10A, CLEC7A, CLGN, CLIC2, CLIC5, CLMB, CLN3, CLNS1A, CLSTN2, CMAS, CMBL, CMKLR1, CMPK2, CNKSR2, CNN3, CNTN1, CNTN4, CNTNAP1, CNTNAP3B, COL19A1, COL3A1, COL4A2, COL4A5, COL8A2, COL9A2, COLEC11, COLGALT2, COP1, COPS3, COQ3, CORO6, COX10, COX14, COXFA4L2, CPAMD8, CPM, CPQ, CPS1, CPT1B, CRACDL, CREG1, CREM, CRHBP, CRIM1, CRIP2, CRY1, CRYZ, CSF1, CSF1R, CSF2RB, CSGALNACT1, CSPG4, CSRNP1, CST3, CST7, CTDSP2, CTH, CTSB, CTSF, CTSH, CTSL, CTXN1, CUEDC1, CUX1, CUX2, CXCL1, CXCL10, CXCL11, CXCL13, CXCL16, CXCL8, CXCL9, CYB561A3, CYB5D1, CYB5R2, CYBB, CYBRD1, CYLD, CYP19A1, CYP1B1, CYP27A1, CYP2S1, CYP46A1, CYP51A1, CYP7A1, CYSRT1, CYTIP, DAB2, DAB2IP, DAPK1, DAPP1, DBP, DCAF6, DCAF8, DCBLD1, DCUN1D3, DDIT3, DDIT4, DDN, DDR2, DDX60L, DEDD, DEFB1, DENND5A, DEPTOR, DERL2, DGKA, DGKG, DHRS12, DHRS13, DHRS3, DHX33, DHX58, DISP1, DISP2, DLEU7, DLL4, DMPK, DMRT2, DMRTA1, DMTN, DMXL2, DNAH10, DNAJB2, DNAJC22, DNAJC6, DOCK4, DOK3, DOK6, DOP1A, DPF1, DPH1, DPP7, DPYSL2, DPYSL4, DRAM1, DRAXIN, DRC3, DRG2, DSC3, DTX3L, DTX4, DUSP5, DUSP6, DUSP8, DVL2, DYNLT1, DZANK1, EBI3, ECEL1, ECI2, EDA, EDEM1, EEF1A2, EEPD1, EFCAB12, EFCAB7, EFEMP2, EFHD2, EFNA5, EGF, EGFL7, EGFL8, EGR1, EGR2, EGR3, EHD1, EIF4B, EIF4E3, EIF4EBP1, ELAC2, ELAPOR2, ELFN2, ELK1, ELL2, ELOVL2, ELOVL3, ELOVL7, ELP5, EMB, EML1, EMP1, EMP2, ENDOD1, ENOX1, EPAS1, EPB41L3, EPHA7, EPHB1, EPHB6, EPHX4, EPPK1, EPS8L1, EPSTI1, ERC1, ERG, ERICH3, ERVMER34-1, ESPN, ESRP1, ETNK1, ETV5, ETV7, EVL, EXOC3L1, EXOC3L4, EXOC6B, EXT1, EYA1, F11R, F13A1, F2R, F2RL3, F3, FA2H, FADS2, FAHD2B, FAM124A, FAM124B, FAM135B, FAM161A, FAM161B, FAM167A, FAM171B, FAM181B, FAM184A, FAM20B, FAM216A, FAM227A, FAM3B, FAM53A, FAM81A, FAM90A1, FAS, FASTKD3, FBLN1, FBXO15, FBXO16, FBXO25, FBXO4, FBXO6, FBXO8, FCAR, FCER1G, FCER2, FCGR2A, FCGR2B, FCRL6, FEM1A, FERMT1, FERMT3, FFAR2, FGD2, FGD3, FGD4, FGFR1, FGL2, FGR, FHL1, FHL2, FIGN, FILIP1L, FLT3, FLT3LG, FLVCR2, FMNL1, FNDC11, FOLR2, FOXD4, FOXD4L1, FOXE1, FOXF1, FOXRED1, FPR1, FPR2, FRMPD3, FSCN1, FST, FSTL1, FTH1, FUCA1, FUT1, FXYD6, FYN, FZD1, FZD6, G0S2, G6PD, GAA, GAB3, GABRA4, GABRB2, GABRD, GABRE, GALNT3, GALNT4, GAPT, GARRE1, GAS7, GATA2, GATAD2B, GATM, GBP1, GBP2, GBP3, GBP4, GBP5, GBX2, GCA, GCH1, GCNT1, GCNT4, GEM, GEMIN4, GET4, GGT5, GGT7, GHR, GHRL, GID4, GIMAP1, GIMAP2, GIMAP4, GIMAP5, GIMAP8, GJA3, GKAP1, GLDN, GLIPR2, GLOD4, GLRB, GLRX, GNA14, GNAL, GNG11, GNLY, GNS, GOLPH3L, GOLT1B, GOT1, GOT2, GP1BA, GP9, GPC1, GPC2, GPC3, GPC6, GPNMB, GPR141, GPR146, GPR158, GPR161, GPR183, GPR27, GPR35, GPR68, GPR84, GPT2, GPX3, GPX8, GRIN3A, GRIN3B, GRINA, GRIP1, GRPEL2, GRTP1, GSAP, GSDME, GSN, GSTA4, GUCY2F, GXYLT1, GXYLT2, GYG2, H2AC6, H2BC12, H2BC18, H2BC21, H2BC5, HACD1, HAPLN3, HASPIN, HAVCR2, HBEGF, HCK, HDAC6, HDAC7, HDHD3, HECTD2, HEG1, HELB, HELZ2, HERC6, HERPUD1, HES4, HEXD, HILPDA, HINT3, HIP1, HIPK2, HIVEP1, HIVEP3, HK1, HK3, HLA-B, HLA-C, HLA-DQB1, HLA-DRA, HLA-DRB1, HLA-DRB5, HLA-E, HMCN1, HMGCS1, HMGN5, HMOX1, HOMER3, HOXA13, HOXA5, HOXB13, HOXB7, HR, HRH1, HS3ST3A1, HS6ST2, HSD11B1, HSD11B1L, HSD17B14, HSD3B7, HSF4, HSPA2, HSPA4L, HSPA6, HSPB7, HTR7, HVCN1, HYDIN, ICAM1, ICAM2, ID1, ID2, ID3, IDS, IER3, IFI30, IFIH1, IFIT1, IFIT2, IFIT3, IFIT5, IFNGR2, IFT46, IFT81, IGF2BP1, IGFBP2, IGFBP3, IGFBP4, IGFBPL1, IGFLR1, IGSF6, IGSF9, IKBKE, IL10, IL10RA, IL11RA, IL12RB2, IL15, IL15RA, IL17C, IL17RA, IL18, IL18R1, IL18RAP, IL1B, IL1R1, IL1R2, IL1RN, IL21R, IL27, IL27RA, IL2RB, IL32, IL33, IL4I1, IL4R, IL6, IL6ST, IL7, IL7R, ILDR2, INHBE, INPP4B, INPP5K, INSIG1, INSR, INTS13, INTU, IPCEF1, IRAG1, IRAG2, IRAK1BP1, IRAK2, IRAK3, IRAK4, IRF1, IRF2, IRF4, IRF5, IRF6, IRF7, IRF8, IRF9, ISG20, ITGA2, ITGA2B, ITGA3, ITGA7, ITGA9, ITGAM, ITGAX, ITGB7, ITPKA, JAG1, JAK3, JAML, JDP2, JHY, JUN, JUNB, JUP, KALRN, KANSL2, KATNAL1, KATNAL2, KAZALD1, KCNH8, KCNIP2, KCNJ11, KCNJ2, KCNK10, KCNN4, KCNQ4, KCNQ5, KCTD8, KDM3A, KDM6A, KDM7A, KHK, KIAA0040, KIAA0753, KIAA1614, KIAA1671, KIAA1958, KIF21A, KIF7, KIFC2, KIR2DL4, KIRREL3, KL, KLF10, KLF12, KLF13, KLF15, KLF8, KLHDC7B, KLHDC8B, KLHL13, KLHL20, KLHL23, KLHL24, KLHL25, KLHL29, KLRG2, KMO, KSR1, KYNU, L3MBTL3, LACC1, LACTB, LAG3, LAMA5, LAMP3, LAMP5, LARGE1, LARP4, LARP6, LCP2, LDHB, LDOC1, LEMD3, LGALS12, LGALS3, LGALS3BP, LGALSL, LGI2, LHFPL2, LHX2, LIAT1, LIF, LILRA1, LILRA2, LILRA5, LILRA6, LILRB1, LILRB2, LIMD2, LIMK2, LIN54, LIN7A, LIPH, LLGL1, LMNA, LMNTD2, LOXHD1, LPAR2, LPAR3, LPAR5, LPAR6, LPCAT2, LPL, LPO, LPXN, LRATD2, LRFN1, LRG1, LRIG3, LRMDA, LRP4, LRRC2, LRRC26, LRRC75A, LRRIQ4, LRRN2, LST1, LTB, LTBP1, LTBP3, LTK, LXN, LYL1, LYN, LYNX1, LYRM1, LYZ, LZTFL1, LZTS1, M1AP, MAF, MAFB, MAFF, MAGEA4, MAGEB2, MAGEE1, MAML2, MAN2B1, MANEAL, MAP1LC3A, MAP2K4, MAP2K6, MAP3K9, MAPK13, MARCKS, MARCKSL1, MAST1, MATCAP2, MATK, MAZ, MBOAT7, MCRIP1, MCTP1, MDGA2, ME3, MED31, MED9, MEFV, MEIS3, MEMO1, MEST, METRNL, MFAP4, MFNG, MGAT2, MGAT3, MGAT4C, MGLL, MID1IP1, MIEF2, MIS12, MITF, MLC1, MLH3, MLLT6, MMP1, MMP13, MMP15, MMP16, MMP19, MMP2, MMP25, MMP9, MMRN1, MMUT, MNMIP1, MNS1, MNT, MOB3C, MOCS2, MOXD1, MPC2, MPDU1, MPEG1, MPIG6B, MPO, MPPED2, MPRIP, MPZL1, MRM3, MROH1, MRPL2, MRPL36, MRPS30, MRPS35, MRTFB, MS4A4E, MS4A6A, MSC, MSR1, MSRB3, MSX1, MSX2, MT-ATP8, MT1X, MTA3, MTF1, MTSS1, MTUS1, MUC1, MUC4, MUSTN1, MVP, MX1, MX2, MXRA8, MYBPC3, MYBPH, MYD88, MYH10, MYL5, MYLK, MYO1D, MYO1G, MYO7B, MYOZ1, N4BP1, N4BP3, NAA38, NABP1, NABP2, NACA, NADK2, NAIP, NAMPT, NAP1L3, NAV3, NCAM2, NCAN, NCF1, NCF2, NCF4, NCKAP5L, NCOA2, NCOA3, NCOA7, NCOR1, NDRG1, NDRG2, NDST2, NDUFAF1, NECAB1, NECTIN1, NECTIN2, NEGR1, NEK6, NEK8, NEO1, NEU1, NEU4, NEURL1, NEURL1B, NEXMIF, NFE2, NFE2L3, NFKB1, NFKB2, NFKBIA, NFKBIE, NFKBIZ, NHLRC3, NID1, NINJ1, NIPSNAP3B, NKAIN1, NKAPL, NKD1, NKX2-2, NKX2-3, NKX3-2, NLGN4Y, NLRC5, NME7, NME9, NMNAT3, NMUR1, NOD2, NOG, NOS1AP, NOTCH1, NOTCH2, NOXA1, NPAS4, NPC1, NPDC1, NPR2, NPTX1, NR2F1, NR4A3, NRCAM, NRG1, NRIP3, NT5C1A, NT5C3A, NT5C3B, NTN3, NTNG2, NTRK1, NTSR1, NUDT14, NUDT7, NUP62CL, NUP88, NUPR1, NUSAP1, NXPE3, NXPH4, OAF, OAS3, OASL, OCIAD2, OCSTAMP, ODAD2, OGN, OIP5, OLFML3, OLIG1, OLIG2, OLR1, OOSP1, OPTN, OR2W3, ORM1, OSGEPL1, OSGIN1, OSM, OSMR, OTULINL, OTX1, OVOL1, OXCT1, OXCT2, P2RX1, P2RY6, PABIR3, PABPC4L, PACSIN3, PADI2, PALD1, PALLD, PANX1, PANX2, PAQR5, PAQR8, PAQR9, PARM1, PARP12, PARP14, PATJ, PATL2, PAX5, PAX8, PAX9, PBX3, PCDH17, PCDHA1, PCDHAC2, PCDHB10, PCDHB11, PCDHB13, PCDHB7, PCDHGA8, PCDHGA9, PCDHGB4, PCDHGB6, PCDHGB7, PCK2, PCNX1, PDCD1, PDCD1LG2, PDCD4, PDE3A, PDE4B, PDE4DIP, PDGFC, PDK1, PDLIM1, PDLIM4, PDZK1IP1, PEAR1, PECR, PELI1, PELP1, PEMT, PENK, PER1, PER3, PERP, PEX11A, PFAS, PFKFB4, PGAP4, PGBD1, PGBD5, PGM1, PGR, PHACTR1, PHF23, PHGDH, PHLDA1, PHLDA2, PHOSPHO2, PHPT1, PIGC, PIGL, PIGM, PIK3AP1, PIK3C2B, PIK3R3, PIM1, PIM3, PIP5K1A, PITPNC1, PKHD1L1, PKP2, PLA2G4C, PLA2R1, PLAAT4, PLAC8, PLAT, PLBD1, PLCL2, PLD3, PLD6, PLEK, PLEKHA4, PLEKHA5, PLEKHB1, PLEKHG5, PLEKHG6, PLEKHH1, PLEKHO1, PLEKHO2, PLGRKT, PLK2, PLOD2, PLPP7, PLPPR4, PLS1, PLTP, PLXNA3, PLXND1, PMEPA1, PNCK, PNKD, PNMA2, PNPLA7, POFUT3, POGK, POLR1C, POLR1E, POLR1F, POMC, POPDC1, POPDC2, POPDC3, POU2F2, POU3F2, POU4F1, POU6F1, PPARG, PPHLN1, PPM1E, PPM1K, PPM1N, PPP1R13B, PPP1R15A, PPP1R27, PPP1R3A, PPP1R3G, PPT2, PRAM1, PRDM1, PRDM6, PRDM8, PRELID1, PRICKLE1, PRIM1, PRKAA1, PRKAG1, PRKAG2, PRLR, PROK2, PROSER1, PRPSAP2, PRR16, PRR5L, PRRC2C, PRRT1, PRRT2, PRSS23, PRTFDC1, PRUNE2, PSAT1, PSD3, PSEN2, PSMB8, PSTPIP2, PTAFR, PTCH1, PTCH2, PTCRA, PTGDS, PTGES3, PTGIR, PTK7, PTPN14, PTPN22, PTPRC, PTPRE, PTPRG, PTPRO, PTX3, PUS7L, PXT1, PYGO1, PYHIN1, QPCT, QPRT, QRICH2, QSOX1, QSOX2, RAB11FIP4, RAB24, RAB37, RAB39A, RAB3A, RAB3C, RAB3D, RAB43, RAB4B, RAB5IF, RAB6B, RAB8B, RABEP1, RABGAP1L, RACGAP1, RAD1, RADX, RAG1, RAI1, RAI14, RALGPS2, RAPGEF1, RAPGEF4, RASA4, RASA4B, RASAL3, RASGEF1B, RASGRF1, RASGRP2, RASGRP3, RASSF3, RASSF9, RAVER2, RBM43, RBM47, RBMS2, RBPMS, RCOR2, RCSD1, RDH14, REC8, REEP1, REEP5, REEP6, RELB, RERE, RESF1, RETREG1, RFTN1, RFWD3, RFX8, RFXAP, RGL1, RGL3, RGMA, RGPD8, RGS1, RGS2, RGS3, RHBDF2, RHEBL1, RHEX, RHOBTB1, RHOBTB3, RHOH, RHOU, RHPN2, RIGI, RIMKLA, RIMKLB, RIMOC1, RIMS2, RIN2, RIPK1, RIPOR2, RND3, RNF125, RNF144B, RNF182, RNF19B, RNF213, RNF31, RNF41, ROBO1, RORB, RPA1, RPAIN, RPAP1, RPL22L1, RPL37, RPS27, RPS6KA2, RRAS2, RSAD2, RSPO2, RSPO3, RTEL1, RTL3, RTL5, RTL8B, RTN1, RTN2, RTN4R, RTP4, RUBCN, RUBCNL, RUNX1T1, RUNX3, RYR1, RYR2, S100A12, S100A8, S100A9, S100P, S1PR2, S1PR5, SAMD4A, SAMD5, SAMD9L, SAMSN1, SAP30, SARNP, SASH1, SASH3, SAT1, SBK1, SBNO2, SCD, SCD5, SCG3, SCIMP, SCN4A, SCO2, SCUBE1, SCUBE2, SCYL3, SDC3, SDC4, SDCBP, SDHA, SDK1, SDS, SEC16B, SECTM1, SELL, SEMA3A, SEMA3D, SEMA4B, SEMA4D, SEMA6A, SEMA6B, SENP1, SERPINA1, SERPINB2, SERPINB8, SERPING1, SERPINH1, SERTAD1, SESN2, SETD7, SEZ6L2, SFRP1, SFT2D2, SFTPD, SGK1, SGPP1, SH2B3, SH2D3C, SH2D4B, SH3BGRL2, SH3BP2, SH3BP5, SH3TC1, SHE, SHFL, SHISA3, SHISA4, SHISAL1, SHISAL2A, SHMT2, SHPK, SHROOM3, SHROOM4, SIDT2, SIGLEC12, SIGLEC14, SIK3, SIRPA, SIRPB2, SIRT4, SIT1, SIX1, SKP2, SLAIN1, SLAMF7, SLAMF8, SLAMF9, SLC11A1, SLC12A6, SLC12A8, SLC15A3, SLC15A4, SLC16A10, SLC16A13, SLC16A5, SLC19A2, SLC1A1, SLC22A31, SLC25A28, SLC25A35, SLC25A4, SLC25A42, SLC29A4, SLC2A3, SLC2A6, SLC31A2, SLC37A1, SLC37A2, SLC38A1, SLC40A1, SLC41A2, SLC43A2, SLC44A2, SLC44A3, SLC44A4, SLC46A1, SLC46A3, SLC49A3, SLC49A4, SLC4A8, SLC51A, SLC52A1, SLC60A1, SLC6A6, SLC6A9, SLC7A11, SLC7A2, SLC7A5, SLC8A1, SLC9C2, SLCO2B1, SLCO3A1, SLCO4C1, SLFN5, SLIT2, SLITRK5, SLPI, SMAD3, SMAD7, SMARCD1, SMC1B, SMPD3, SMTNL1, SMYD3, SMYD4, SNAI1, SNAP25, SNCA, SNED1, SNX20, SNX25, SOCS1, SOCS3, SOD2, SORCS2, SOWAHD, SOX3, SOX5, SPACA9, SPAG16, SPAG6, SPATA31E1, SPATA31H1, SPATA7, SPATC1, SPATS2, SPDYC, SPECC1, SPEF2, SPNS2, SPNS3, SPOCD1, SPP1, SPRY1, SPRYD4, SPSB1, SPTA1, SPTBN5, SQSTM1, SRC, SREBF1, SRGN, SRXN1, ST3GAL2, ST3GAL5, ST6GALNAC2, ST6GALNAC6, STARD10, STARD13, STARD5, STAT1, STAT3, STC2, STEAP4, STIMATE, STK32C, STK40, STMN3, STOX1, STX10, STX11, STX8, SUCO, SULF2, SUSD5, SUSD6, SV2A, SWAP70, SYDE2, SYNE1, SYNPO, SYNPO2, SYNPO2L, SYTL3, TADA1, TAFA2, TAGAP, TAGLN, TANK, TAP1, TAP2, TAPBP, TARS1, TBC1D14, TBC1D17, TBC1D2, TBC1D30, TBC1D8B, TBCEL, TBX1, TBX19, TBX2, TBX20, TBX3, TBX4, TBXA2R, TBXAS1, TCEAL1, TCEAL9, TCEANC, TCF23, TCF24, TCF7L2, TCN2, TDO2, TEAD1, TEKT2, TEKTIP1, TENT5A, TENT5C, TEP1, TERT, TESC, TESK2, TET1, TEX15, TEX19, TFAP2C, TFPI, TGFB1, TGFB1I1, TGFBI, TGM1, THBS4, THEM4, THEMIS2, THTPA, TICAM1, TIFAB, TIMM22, TIPRL, TJP2, TLCD2, TLCD4, TLDC2, TLE3, TLE6, TLNRD1, TLR7, TLR8, TLX1, TM7SF2, TMCC3, TMEM106A, TMEM106C, TMEM107, TMEM119, TMEM121B, TMEM132B, TMEM14A, TMEM150A, TMEM150B, TMEM150C, TMEM156, TMEM158, TMEM169, TMEM170B, TMEM171, TMEM217, TMEM221, TMEM229B, TMEM237, TMEM240, TMEM243, TMEM255A, TMEM267, TMEM38A, TMEM74, TMEM9, TMEM92, TMIE, TMPRSS13, TMSB15B, TMT1A, TMTC1, TNFAIP2, TNFAIP3, TNFAIP6, TNFRSF10D, TNFRSF11A, TNFRSF14, TNFRSF18, TNFRSF21, TNFRSF25, TNFRSF9, TNFSF10, TNFSF11, TNFSF13B, TNFSF15, TNFSF18, TNIP1, TNIP3, TNK2, TNNI2, TOM1L1, TOM1L2, TOR1AIP1, TOR1B, TP53I11, TP53INP2, TP63, TPD52, TPD52L1, TRADD, TRAF1, TRAF3IP2, TRAFD1, TRANK1, TRAPPC6A, TREM2, TREML1, TRERF1, TRHDE, TRIB1, TRIM21, TRIM26, TRIM31, TRIM45, TRIM46, TRIM56, TRIM58, TRIM72, TROAP, TRPS1, TSC22D1, TSC22D3, TSFM, TSKU, TSLP, TSPAN2, TSPAN32, TSPAN4, TSPOAP1, TSPYL5, TSR1, TSTD1, TTC12, TTC21A, TTC33, TTC39A, TTYH3, TUBA4A, TUBB1, TUBB2A, TUFT1, TVP23B, TVP23C, TWF1, TWF2, TWIST1, TXNDC17, TXNDC5, TYMP, TYRO3, TYROBP, UBE2G1, UBE2Q2, UBE2R2, UBL4B, UCN2, UGT3A2, ULBP1, ULK2, UNC13D, UNC5A, UNC79, UPP1, USF1, USP2, USP9Y, UST, UVSSA, UXS1, VAT1L, VCAM1, VEGFC, VENTX, VILL, VLDLR, VPS9D1, VSIG10L, VSIR, VWDE, WARS1, WDR72, WIPF1, WLS, WNT10B, WRAP53, WSB1, WSB2, WWC1, XIRP1, XPOT, XRN1, XYLT1, YAF2, YPEL2, YPEL3, YWHAE, ZAR1, ZBED1, ZBED3, ZBP1, ZBTB18, ZBTB32, ZBTB35, ZBTB37, ZBTB4, ZBTB42, ZBTB44, ZC3H12A, ZC3H12B, ZC3H12D, ZC3HAV1, ZC4H2, ZCCHC2, ZCCHC24, ZCRB1, ZDHHC11, ZDHHC11B, ZDHHC2, ZDHHC21, ZEB1, ZFHX4, ZFP3, ZFP36, ZFP36L1, ZKSCAN7, ZMIZ2, ZNF154, ZNF185, ZNF215, ZNF232, ZNF267, ZNF280A, ZNF286A, ZNF331, ZNF345, ZNF358, ZNF366, ZNF395, ZNF404, ZNF436, ZNF462, ZNF469, ZNF488, ZNF516, ZNF518B, ZNF536, ZNF558, ZNF589, ZNF594, ZNF624, ZNF630, ZNF670, ZNF697, ZNF699, ZNF703, ZNF710, ZNF711, ZNF99, ZNFX1, ZP3, ZSWIM6, ZYG11A

Column: 41467_2022_35348_MOESM4_ESM.xlsx-Fig_4f-Unnamed_0
Genes (444): ACSL1, ADAR, ADGRF3, ADPRH, ADPRS, AEN, AGRN, AIDA, AIM2, AMER1, AMIGO2, AMOTL2, ANKFY1, ANKRD45, ANO5, ANXA3, APBA2, APOBEC3F, APOBEC3G, APOL1, APOL2, APOL3, APOL4, APOL6, ARHGAP25, ARHGAP27, ARHGEF3, ASCL2, ATF3, ATP10A, ATP13A1, ATXN7L1, AXL, B2M, BAG1, BATF, BATF2, BATF3, BCL3, BLOC1S3, BLVRA, BLZF1, BMPR2, BST2, BTN3A3, C3, C3AR1, C4A, C4B, C6orf62, CAPN2, CARD16, CASP1, CASP10, CASP4, CASP7, CASP8, CASZ1, CBR1, CCNA1, CCND3, CCNJ, CCR1, CD274, CD47, CD70, CD83, CDC73, CDKN1A, CFH, CHMP5, CHST12, CHST2, CIITA, CIMAP1B, CKB, CMPK2, CMTR1, CNDP2, CNP, CSF1, CSRNP1, CUL1, CXCL11, CYLD, DDHD1, DDO, DDX60, DDX60L, DENND5A, DHX58, DLL4, DNAJA1, DNPEP, DRAP1, DTX3L, DUSP2, DYNLT1, EFR3A, EGR1, EHD4, EIF2AK2, ENDOD1, ENPP2, EPHA7, EPHB2, EPSTI1, ERAP2, ETV7, EXOC3L1, EXOC3L4, EXOSC9, EXT1, F3, FAS, FBXO15, FBXO39, FBXO6, FCGR1A, FGD2, FOS, FOSL1, FOXF1, FRMD3, FYB1, GADD45B, GAS6, GBP1, GBP2, GBP3, GBP4, GBP5, GCH1, GCNT2, GIMAP2, GLIPR2, GLT1D1, GMPR, GNB4, GPD2, GPR161, GPR180, GPR84, GRINA, GSDMD, GTF2B, GTF2E2, GTPBP1, H1-2, HAPLN3, HAVCR2, HEG1, HELZ2, HERC5, HERC6, HES4, HESX1, HEXD, HIRA, HLA-C, HLA-E, HMOX1, HSH2D, HSPA1B, ID1, IFI16, IFI27, IFI35, IFI44, IFI44L, IFI6, IFIH1, IFIT1, IFIT2, IFIT3, IFIT5, IFITM1, IFITM2, IFITM3, IGFBP4, IGSF1, IKBKE, IL10RA, IL15, IL15RA, IL1RN, IL4I1, INTS12, INTS6L, IRF2, IRF7, IRF9, ISG15, ISG20, ITGA3, JADE2, JAK2, JUNB, JUP, KALRN, KARS1, KIAA1958, KIR2DL4, KLHDC7B, KMO, LACTB, LAG3, LAMB1, LAMP3, LAP3, LGALS3BP, LGALS9, LILRB1, LIMA1, LINGO1, LMNA, LY6E, LYSMD2, MAFB, MASTL, MCOLN2, MDGA1, MEFV, MEP1B, MFSD12, MICB, MLKL, MNDA, MOB3C, MOV10, MRAS, MRPL40, MT2A, MUC1, MVB12B, MVP, MX1, MX2, MYD88, MYOF, N4BP1, NAMPT, NAPA, NBN, NCF1, NCOA7, NDUFA9, NEXN, NKAIN1, NKD1, NLRC5, NMI, NOD2, NPR3, NT5C3A, NTNG2, NUB1, NUDCD1, OAS1, OAS2, OAS3, OASL, OGFR, OPTN, OSBPL6, P2RY6, PABIR3, PANX1, PARD3, PARP10, PARP12, PARP14, PARP9, PATL1, PATL2, PAX5, PCGF5, PDE4B, PDGFRL, PEX5L, PHACTR4, PHAF1, PHF11, PHLDA2, PI4K2B, PIK3AP1, PIM3, PITX1, PLAGL1, PLEKHA4, PLEKHH1, PLPPR4, PLSCR1, PLXNC1, PML, PNPT1, PODXL, PPM1K, PRKAG2, PRKCE, PRKCQ, PSMA4, PSMB10, PSMB8, PSMB9, PSME2, PSMF1, PSTPIP2, PTCHD4, PTGER2, PTGIR, RAB24, RAB39A, RAB8B, RAD9A, RASGRP3, RASL11A, RBCK1, RBM43, REC8, RELB, RGS16, RHBDF2, RHPN1, RIGI, RNF213, RNF31, RORB, RRBP1, RSAD2, RTCB, RTP4, RUBCN, RUFY4, RXFP1, SAMD4A, SAMD9, SAMD9L, SAT1, SCARB2, SCIMP, SDS, SECTM1, SELENOO, SEMA4B, SEPTIN4, SERPING1, SERTAD1, SH2B2, SHFL, SHISA5, SIGLEC1, SIPA1L1, SIX1, SLC12A8, SLC15A3, SLC1A3, SLC25A28, SLC27A3, SLC37A1, SLC38A5, SLFN12, SLIT2, SLITRK2, SMTNL1, SNX2, SP100, SP110, SP140L, SPATS2L, SPHK1, SPSB1, SPTLC2, SQOR, SSB, STAC3, STAP1, STAT1, STAT2, STAT4, STON2, STX17, SYT15, SYTL3, TAGAP, TANK, TAP1, TAP2, TAPBP, TBX1, TCF4, TENT5A, TFEC, THEMIS2, THTPA, TLDC2, TLR7, TMCC3, TMEM106A, TMEM229B, TMEM268, TMEM63A, TMT1B, TNF, TNFAIP3, TNFRSF14, TNFSF10, TNFSF13B, TNK2, TOR1B, TRANK1, TRIM14, TRIM21, TRIM22, TRIM25, TRIM26, TRIM5, TRIM56, TRIM69, TRMT61A, TSPAN5, TTC39A, TTC39B, TYMP, UBA7, UBE2L6, UBFD1, UNC93B1, UQCC4, USF1, USP15, USP18, USP25, VSIG10L, WARS1, WNT11, XAF1, XRN1, ZCCHC2, ZFP36, ZNF107, ZNFX1, ZNG1B, ZNG1E
